Paper: PMC3436686
Gene lists read by software from the paper's tables and supplementary files (Rummagene). Names were converted to human gene symbols, whatever the organism studied; row order is not kept.

Column: 1752-0509-6-29-S2.xlsx-S2-SYMBOL; 1752-0509-6-29-S2.xlsx-S4-SYMBOL
Caption: similar biological processes are associated with different pathway labels in different databases. For example "EGFR**1**  Additional file 2: Table S1List of Pathways. S2 Gene Annotations. S3 Edge Annotations. S4 Pathway Gene sets  Click here for file
Genes (2321): PIAS1, DAPK1, HLA-G, PSMD11, PRKCG, UNC119, IL1R2, SFN, MED15, FAT1, FLNA, SMARCC2, CALD1, PPP2R2C, CEBPB, IFNA6, ERC1, TRIB3, FOXA2, NFKB2, CTNNBIP1, PIP5K1C, PLA2G4E, ELF5, SPRY4, GAST, TTBK2, MAPK9, IL1R1, SRGAP2C, PLA2G1B, GATA2, UCHL5, GRK7, NOG, MUC5AC, IL6, EIF2S1, EIF4E, HMOX1, LTB4R2, LILRA1, TIMP1, GNB3, DFFA, CDC25C, FOXH1, PDE6B, NGF, TFDP1, NOTCH1, CYTH1, RND1, MYH10, ELK3, GPX1, BCAR3, JUN, SDC1, HGS, RRAS, ADIPOR2, C8B, MMP3, PKN2, RBX1, TBK1, TLE5, CALML5, BCL9, IFNGR1, HMGA1, PPARD, PDE6A, WNT8A, CD81, FOXS1, EWSR1, AR, SKI, VEGFB, CCNG1, IFNA10, MYH15, TLL2, FGF4, NUP214, RORC, RPL23, PVR, HLA-DOA, MCM5, TNFRSF21, NCAM1, COL13A1, IFNA2, GAB2, PRKAA1, PKN3, FLI1, PRKAB1, IL17A, C3, NME2, PCDHGA1, MAPKAPK3, IL9, PTPN18, LEFTY1, ADCY3, CCL11, PIK3C3, MAP3K2, XCR1, ATF3, PPARA, TANK, ACTR3B, CXCL9, CDKN2D, IL22RA2, UBE2NL, JAK1, FZD10, RPL6, MYH9, IRAK1, ITGAV, RPS6KB1, ITGAD, CX3CL1, HLA-DRB3, EBI3, SMAD4, MMP13, ARFGAP3, FOXI3, LAMC2, ARHGAP35, TALDO1, CAMK2B, IKBKG, SMARCD1, FOXQ1, PDGFA, AFAP1, GNG4, ARPC3, PLA2G2A, IL1B, RIT2, DACT1, PCDHGB5, FOXD1, IGFBP3, UBE2D3, CDH17, MAP2K4, NOD1, DYRK2, FOXD4L1, IL13RA2, SMARCA4, LAMA4, CD40, ACAN, COL9A1, LAMB3, ATP1A1, BAG1, SYNGAP1, CCNB2, FOXB2, EGFR, FOXK2, PCDHGA11, CDH15, FOXL2, TRPC6, CDC25A, FANCD2, TNFRSF8, HK2, SMPD1, SIAH1, MYB, PLCD4, FGFR3, NKIRAS2, ECSIT, PPP2CB, CSNK2A2, KCNIP3, NMI, BAD, CASP3, NRCAM, EIF4E2, PRKACG, NCK1, EPHB3, IFNA1, G6PC2, GSK3B, CLDN1, ARG1, ACTA1, PRKD1, ECEL1, ERRFI1, PSMD4, TNFRSF11A, CUL1, PCDHGA10, RFC1, CCL22, VCAN, TEC, IL27RA, NOS1, ARPC2, NPR2, PMP22, PCDHB12, PIK3CD, PDCD6IP, FRS3, IFNAR1, GNG3, MYC, TOLLIP, SOX17, TRAP1, COL14A1, PLA2G4A, MAPK1, CDK9, ALOX12, SHF, IRF2, EGF, PSMD14, CCL21, TP53AIP1, PDCD2, FOXM1, HOXA5, MMP2, PARP3, COL17A1, ANAPC13, PCDHA9, DUSP1, ITPR2, IFNA16, PPP2R3B, NR2C2, CYSLTR1, HK3, MAPKAPK5, SPI1, CCL18, ITGB3, ITGAE, GDF1, PRKAR2B, PRKX, IL16, TNFSF14, PIK3R3, C5, IRF4, SOCS1, GRK5, CALM2, TPTE2, EPS15, IGFBP1, RELA, TRAF3, PF4, LIFR, CD86, GYS1, PFDN2, ANAPC2, MEGF9, MAP2K5, PRDX6, IL1RAP, PARP2, CXCL3, RGS18, NFATC3, CTNND1, MALT1, KAT6B, IRF9, CCL15, IL25, IL2, AGTR2, CDH13, ZMIZ2, CRP, LRP5, TNFRSF1B, PXN, UBC, FOXP1, TNFRSF6B, CNTF, TLE4, COL10A1, ITGB7, CD200, MAP3K7, HOXB7, ERBB4, RGS3, CD8B, CARD11, NFKB1, PCDHA8, MYCBP, FOXA1, MKNK1, PCDHA7, PCDH18, FGF19, CCR8, IRAK4, SMURF2, ASPM, CTNNA3, BTK, SLC9A3, PTGS1, ADAM9, VWA2, PSMD13, NOS2, AKT3, NLK, ECE1, PPP2R2D, MAP3K4, IL23R, RPS6KA3, PCDHB13, SMURF1, MAPK3, MAS1, CTSV, POLR1B, IL9R, CCL7, CCRL2, SALL1, BCL2A1, F3, CITED1, NFAT5, FOXD4L4, CCND3, PSMA2, DVL1, FER, VPS39, CCR5, SLC38A2, MAPK4, IL2RA, HMGA2, F11R, PCDHGB2, IQGAP1, MYH2, TIRAP, FOXA3, RHOC, VWF, TGIF1, WNT2B, YWHAH, PLAT, RPS6KA4, ACTG1, CDH26, CAV3, DCLK3, CBY1, IL17RA, EIF4E1B, NRP2, RUVBL1, KIT, CD34, CRKL, FBXW11, AHSG, CDK2, FLNB, WNT1, RGS20, HOXB5, PORCN, WNT5B, CD160, SMARCD2, TNFSF15, HNF4A, INHBA, RAET1E, IL21, UBA52, PCDHGB1, BMP5, GNGT1, NKD2, PDPK1, CYBA, CD226, EPAS1, CD28, RACK1, NLRP1, PPARGC1A, GNG7, FOXN3, PLCB3, CCL5, RAP1B, PITX2, ABL1, PAK4, GZMB, TNIP2, MARVELD2, IFT81, MADD, BABAM2, BGLAP, FOXI1, IRAK3, USP18, PCDHB5, DCP1A, AXIN2, TRAF3IP2, PLCD3, FGF17, UBE2N, PTPRC, TFAP2A, RAC2, PSMC4, CTNNA1, EP400, RPL5, COL1A2, ID4, NEDD8, ETV1, MYH7, MCC, DACT2, NFATC4, TFF3, MAPK10, RTL1, ACTR3, TAB1, CDC23, PLG, PRP4K, RAP1A, LY96, TNFRSF13B, PSMC1, USP2, TGFB1, COL16A1, RBL2, GREM1, CBLB, CXCL12, ACSL5, XCL1, RPS6KB2, IKZF3, CHD8, SMARCAL1, C6, HK1, AGT, ARF5, FZD2, FRAT1, IFT20, PPP4R1, PSMA1, ACTN1, RND2, TLE2, DLC1, PCDHAC2, FOSL1, YWHAZ, GDF15, ITGAL, DVL2, ELF4, EHF, PSMB2, IL10RB, WNT3A, TOM1L1, PDGFB, FZD8, PRF1, VCL, ANKRD6, ETV2, PTGES2, GNB5, PRKCH, TNC, MDM2, ENAH, BMP8B, TRAF2, RYK, FAF1, EIF4B, PLA2G5, PPP1R12A, MYO3A, MFGE8, PIK3R2, CCL2, PPP3CA, PCDH11Y, PYGO1, CDC34, COL9A2, MYLK2, KDR, ROCK1, STAT4, EID2, PCDHGB4, ARHGDIA, BAMBI, FOXF1, TSC1, TEX11, SEC11C, PRKAA2, GRK2, FZD7, RCHY1, IFI6, IL17RC, NPR1, FBXW7, ANAPC5, CXCL2, PPP1R13L, CD247, IRS2, PAK1, PCDHA5, IL20RA, CCDC122, HLTF, ICAM4, PLCE1, FOXO4, SPARC, MST1R, PTPRM, WNT2, SH3GL3, OPHN1, PRICKLE2, OCLN, ADCY4, EREG, FYN, MAPK15, SH3GL2, GDF5, IL4R, LAMA1, ACTB, PLA2G2F, COL4A6, IGF1R, PLEKHA6, SGK1, GUCY1A1, PYGL, NLN, KREMEN2, PPP2R5C, ELF3, PSMB8, ICAM3, FURIN, ELF2, TOM1L2, FOXE1, TGFB2, ERG, ANAPC11, PSMB1, USP7, DKK4, MYH7B, HLA-DMB, PLA2G10, CD36, THBS2, EMC7, HLA-E, AXIN1, PDE3A, MTOR, TAB2, ADCY5, ICAM2, WNT3, HCST, CTBP1, IL24, AKAP8, FGF18, CFB, DAAM1, NRG4, SCAP, PCDHA11, INHBB, ITGA6, VCAM1, NFATC1, CCL8, WNT9B, MAPK14, FRK, PTPN23, ITGA8, IL11RA, MYLK, FHL2, S1PR1, CD19, TNFRSF13C, SPP1, FAT3, MBTPS1, C9, SOST, IFNA17, IL22RA1, PCDHGC3, FOXC2, JUND, TLR5, MMP15, SH3KBP1, MAP2K3, MMP7, SOCS7, CASP2, PAK3, PCDHA10, SMARCD3, PCDHB1, PCDH8, DAAM2, SNAI1, NRP1, GNG2, RIT1, COL11A2, PTPRA, PCDHB16, PLA2G2E, AZI2, FLOT1, UBE2V2, ZMIZ1, YWHAB, POU2F1, FES, CALML3, PCDHAC1, TCF4, TWIST1, ISG15, CSNK1A1, CDH9, TIAM2, PCDHGB6, BMP3, ERBB2, TIMP3, HSP90AB1, ARHGAP8, KCNQ1, GDNF, GNAI1, LCK, MAP3K14, CDH18, SH2D4B, CER1, HNF1A, ARHGEF1, ITGB5, COMMD1, PSMA7, HOXC4, IL23A, BCL6, BMPR1A, PTPN5, KRAS, KPNA6, VIL1, MYO19, LMNA, PLAU, ABI1, DNM2, PPP2R1A, CDH1, DCP1B, COL5A3, C7, AP2A1, ITGB8, EPHA2, EPHB1, CCL23, PSMF1, FGF14, CFL2, IL13RA1, EXOC7, RFFL, CBL, SHC3, RPL4, SQSTM1, IL18R1, NKD1, FOXB1, ITGB2, PSMD7, FCGR2B, ITGA5, LIPE, E2F4, IL18, IL12RB2, PTPN6, FRS2, SOS1, CSRP2, FOXJ1, LTA, TNFSF4, TBP, IKBKE, RALGAPA2, PLA2G2D, DLG3, CAVIN1, PIAS3, RDX, IGFBP4, FLOT2, TLR7, TNPO1, CPA3, IL10RA, ADCY7, ID1, VTN, RHOA, PRKACA, RARA, TNFSF13, ADCY2, ITGB1, JAG1, TLN1, LIMK1, ZEB1, GLG1, CCR3, EDNRB, PLCB2, CAPN3, PTGS2, CYLD, MBL2, PYGO2, GCNT1, ADIPOQ, NODAL, FOXJ2, WASL, HDAC3, PHKB, IL4, KIR2DS2, EOMES, YWHAE, FGF12, EIF4G1, PEDS1-UBE2V1, PIK3C2G, GPRC5A, SLC2A4, CXCL13, LAMC3, EIF2AK3, TRIP10, TLR1, IL3RA, CD80, MYLK3, DCN, IL27, NUMA1, HSP90AA1, GNA11, ITGA4, FOXO1, PSMC3, MYL12B, MYLK4, CSNK1E, SOX1, MAPK8, VANGL2, SIRPA, STAT3, ERBB3, CDH11, FBP1, MAP3K19, PLCH2, RAB11A, RRAS2, SOCS3, TRB, FCMR, PSME2, CCL14, CSNK1D, RGS4, CCN2, PRR5-ARHGAP8, RIN1, ICAM1, COL15A1, PRKG2, IL17B, GATA3, ASAP1, CCR7, STK11, ACTN4, RPS6KA5, TGFBR2, CCND1, CCM2, CDH7, MMP16, PLA2G4F, BID, RIPK3, IL2RB, TTBK1, LTBR, MAPK7, CDC16, LRP1, PCDH19, MMP12, ALOX5AP, HDAC2, VAV2, FARP2, MRPL10, HUWE1, CTNNA2, TGFB3, IL5RA, FCER1G, LEFTY2, ATF2, MYCL, IL11, CASP8, WBP2, PYGB, RHOQ, REN, MYH11, GAB1, CFD, FASN, ROS1, TLR9, PPP2R1B, PSEN1, HOXA4, ITGAX, ADCY8, DCLK1, HELLS, IL22, BRAF, ID3, PKP3, GIN1, OSM, FGF5, PPP1CB, PTAFR, TIAM1, PPP2R5E, PCDH11X, CCR1, POLR2L, HOXA6, RPLP0, CDH2, FAT2, MAD2L1BP, CAV1, IKBKB, SFRP2, AGTR1, SRGAP1, H3C14, GLMN, TNFRSF25, ACTC1, CDHR5, MKNK2, RPS6KA2, CCR6, KLK3, CITED2, TLR4, PRKCE, NUP153, ELK4, HEY1, SPRY3, ANAPC10, IL17F, CTTN, NR5A1, ADGRA2, ADCY9, FOXD3, IGF1, CD47, PHKG2, CXCL5, FOXP3, SPRY2, TBL1XR1, SPHK1, TXLNA, PLCL1, ACTR1B, SERPINE2, LRPPRC, ADCY1, NFATC2, LNPEP, PCDHA6, FST, LIMK2, ACVR2B, IL19, PHLPP1, MAP3K8, DCLK2, GRK6, SMARCE1, MUC5B, PPP1CA, PLCH1, HDAC6, COL28A1, ARPC1A, RAB10, RB1, CDKN1A, LILRB1, ADAM12, MYCN, IL2RG, SKP2, WNT9A, RNF111, PLCG2, MAP3K5, CCR10, PIK3C2B, IL1A, VIM, ARRB2, SFTPA1, ARHGAP1, SIAH2, RTKN, NCF1, TICAM2, TBXT, BCAR1, CXCR5, CYTH3, RPS11, IFITM1, ITSN2, CASP10, PLA2G4D, JAML, CREB1, NFKBIA, ACVR1, ALOX15, LILRB2, PPP3CC, KAT5, MTIF2, CYTH2, CDH6, RXRA, CAMK2A, ATF1, COL19A1, ACVR1C, NCF2, ARHGAP6, POMC, BMPR1B, TNFRSF1A, PCDHGA2, PIK3R1, CCL16, ARID1B, BMPR2, CCND2, PSME3, GNAS, PCDHB2, CHRD, SP3, KLRK1, ACTL6A, LAMB1, GCK, PIK3CA, EPN1, BMP8A, GNAI3, FKBP1A, PLEKHA5, FOXP4, CDC27, FOXR2, MVP, CR2, PML, H3-4, PLCD1, ARFGAP1, HOXA7, C1QA, ARID1A, PSMD8, KMT5A, ITGA2, ACVR1B, ACP1, THBS3, GRB10, MRTFA, PAK6, FOXD4, RPS6KC1, ID2, SDC2, PDGFRL, MEF2A, PCDH7, NOX4, SOS2, PCDH20, FNTA, AFDN, GNAQ, CDH5, SNX15, MYO16, MAP2K7, SRCAP, PRKAG2, FLNC, EGR2, FZD3, PCK1, MYH14, PJA1, PSMD3, ITGA9, MAP4K2, DSG2, HLA-DQA1, CCL1, INO80, VAV3, CDH19, TLE3, KTN1, TYROBP, STAT5B, ACACB, ANAPC4, LDLR, PPM1D, PTPRJ, PLCB1, RGS14, FZR1, CDH12, SPRY1, PRMT1, BCL2L1, KAT8, MAP3K11, PCDHGA8, MDM4, E2F5, RAC1, STAM, MPP1, ETV3, TNF, CTSL, RXRB, KLRC1, ATR, PPP2R5B, YES1, ELMO1, PGGT1B, DOCK2, COL4A1, TCF7, CD70, TBKBP1, MME, RANBP9, SEC11A, TP53, GATA4, FGR, HBEGF, PEG3, KAT2B, SPDEF, CD3D, BCL10, AGRP, CALM1, IL13, RIPK2, SUMO2, CCR2, EPS8, TNFSF13B, PCDH12, PARP4, SNAI2, PCDHGA7, CTBP2, PTK6, COP1, YWHAQ, KCNJ11, SMYD2, ARPC1B, DYRK1B, COL7A1, PREX2, CRK, SH2D3C, LTC4S, ACSL6, ENPEP, FZD1, TRIM23, IFIT2, PLSCR1, ACE2, IRAG1, RASAL2, PDE6C, RGS19, ITPR1, ARHGAP5, ARFGAP2, CCL3, NECTIN2, SHC2, KIR3DL2, BCL2L11, TICAM1, COL18A1, ACTA2, ITGA3, NKIRAS1, KLK2, TNFRSF4, PDGFD, USP6NL, NLRP4, TRAF5, DAB2IP, TTC5, KPNA2, RAC3, LAMA2, MUC20, SLA, CSF1R, ARR3, AMH, SOX9, NLRP10, HSH2D, PCDHB3, SAG, IL15, CXCL11, FZD6, ATM, GADD45B, TPM1, CSNK1A1L, FADD, LIMS2, UBE2I, PLD2, SPTBN1, MMP10, GAREM1, APC2, RAP2B, USF2, LAMA3, HSP90B1, CLTB, RIPK1, CD27, PYGM, PDGFC, RAP2C, CD8A, ACTN3, NDUFA13, PRKG1, PCDHA1, NEDD4L, RAPGEF1, TFRC, ARPC5, ARHGAP27, MYD88, C1R, CD14, CCL20, HMGCR, CISH, GDF7, STXBP1, ULBP1, MAP3K13, TRADD, IGK, HLA-DPA1, LEPR, PSMA3, POLR1D, STARD8, CDC42, BMX, CD151, CELSR2, RPTOR, CDH4, SRC, AMHR2, PIGR, PTPN1, COL23A1, PRKCI, IRS4, CTNNAL1, EIF3B, SFPQ, GNB1, HOXB4, ITGA10, HLA-DRB4, C5AR1, ABL2, GRK4, IL12B, PPIB, RAB11B, CSK, FOXO3, PCDHA4, EZR, NFYC, GRB2, FOXN1, FGF13, PRKCB, EDN2, RAB7A, UBE2D1, ACACA, JAK3, SPIB, FOXK1, ITPR3, PCDHB15, PARVA, COL20A1, GTF2I, ITK, THY1, PPP2R5A, PTPRR, INPPL1, WNT7A, GNB2, BCL2, WNT8B, SPHK2, DOK2, CCR4, INHA, CASP9, ITCH, THEM4, PPP1R3A, PCDHGC5, PLAUR, PLA2G3, TYK2, ARHGEF5, XIAP, CALML6, CTNNB1, ATP5F1C, PRKCD, COMP, ADCY6, ARHGDIB, KPNA3, ACTR2, B2M, RHOJ, SMARCAD1, GNG8, RPL8, PCDHA13, PSMB6, CXCR2, IFNA7, CD3E, RASSF1, STAT1, KPNB1, PCDHGC4, EIF2AK2, BMP7, SMAD5, JUP, PARD6A, CFLAR, PTK2, CSNK2A1, CRADD, IRF7, ARL17B, FOXJ3, WNT10A, PCK2, KAT6A, PTEN, PCDHB9, CX3CR1, PSME1, BCL7A, PCDHGA4, PHKG1, TPTE, AHCYL1, CCDC50, COL12A1, VLDLR, DLG2, NRG2, FRZB, LRP6, BMP10, COL9A3, PCDHGA9, FGFR1, GNA12, RPS6, ACSL3, PCDH15, CSNK1G1, IL12RB1, LIMD1, CCL13, COL4A5, HOXC5, CDH24, RASA2, SMARCA5, TNFSF12, TP73, TSC22D1, TLR10, CHD1L, ALOX12B, CTSA, PF4V1, CXCR6, PPP3R1, CEBPD, DDX3X, ERCC6, SUMO1, FAS, BIRC3, LAMB2, PPP3CB, LIMS1, MBTPS2, REL, PIK3R6, ARHGAP12, GUCY1B1, CCL26, NF1, PIM1, LMNB1, APAF1, ELMO2, RASGRP2, GNAT2, CPT1B, SMARCA2, YAP1, CXCL6, CPT1A, TRH, PSMB7, BTC, BAX, SMAD6, PCDH10, CD4, ACVR2A, IL12A, GSN, ACVRL1, MAP4K1, GDF6, EIF3I, CDK5, GIPC1, DNM1, TGFA, EIF4EBP1, CDH3, JUNB, RSPO1, WAS, INHBC, RGS16, COL6A6, ENO1, BMP15, CSNK2B, KIR3DL1, CELSR3, FOXP2, SHB, C2, DBF4, ARHGEF7, GUCY1A2, SMAD7, LBP, FKBP2, PPP2CA, LEP, PSMB4, NID1, PCDHB7, WNT11, ETV5, PRICKLE1, NRG1, GNAO1, RAF1, CREBBP, TJP1, MRTFB, NFKBIB, FOSL2, PAPOLA, MAP3K1, TFG, MCL1, MAPK12, THBS4, RASAL1, NR3C1, CCL17, REST, DCHS1, EEF1A1, FGF3, MRAS, HIPK2, CMA1, SYK, PSMC2, TCERG1L, DOK1, DCHS2, SFRP1, TLR2, PIAS2, PCSK4, IL1RN, NRAS, COL8A2, IFNA13, GNA13, MARK2, RETNLB, PSMA5, ULBP2, HOXB6, WNT16, RND3, WIF1, TLR6, MAPK11, AKT1, TNFRSF10A, CRTAM, GZMA, FOXD4L3, VANGL1, BECN1, MAPK13, MYH13, LDHA, ARHGAP15, KLRD1, STAM2, SP1, RERG, INS, IL17D, PPBP, MCF2, RALGAPA1, CXXC4, OPRM1, SMAD1, NEDD4, VEGFA, CDX1, FLT1, MAPK8IP1, CTSB, FOXR1, RHOF, FAT4, CRLF1, LCN2, ECE2, SH2B2, CXCR1, FZD4, IL10, SVEP1, ARL1, PARVB, STRAP, CELSR1, EIF2A, GNA15, GDF10, SLC2A1, INPP5D, PAK2, PHLDB2, RHOB, MMP14, RELB, PELI1, PSMD9, COL21A1, FLT4, PRKCZ, CAPG, PCDHB6, PSMA6, PRKACB, TNK2, ACE, ULBP3, TNFRSF18, HCK, MYH6, PRKAG3, IFNA14, PPP6C, IRF5, BMP2, TLE1, ETS2, DOCK1, BRD7, CCL19, KLB, CXCR3, IL5, AKT2, NSMAF, PPP1R3C, TRPC4AP, PRMT5, ANAPC1, IFNA5, SIVA1, ATXN2, CD3G, ARAP1, CALCOCO2, PCDHGA3, CD9, EGR1, NFKBIE, ITGB6, GAB3, IL15RA, CAMLG, DAXX, PLA2G4B, PLA2G6, GNG11, PLEKHS1, MAPK6, SLA2, ARPC4, PRKD3, GNGT2, POLR1C, PRKDC, RGS13, HLA-F, PARP1, LMNTD1, GJA1, GRAP, GDF2, CCL24, CXCL1, GIT1, PCDHB11, FBP2, CDHR2, FN1, COL6A1, PSMA4, SMARCB1, DIABLO, TNFSF11, CCL4L2, BAG4, IFNGR2, NOS3, KIAA1217, TNIP1, THOP1, MITF, AICDA, IRS1, CEBPA, INSR, IGFBP6, ADAM10, FOXL1, WNT4, CAMK2D, HGFAC, PLCB4, KLK1, CASP6, FGF16, COL5A2, MAP3K10, TCERG1, TBX21, SMARCA1, SRI, PDLIM2, CYCS, RAB28, PTPN12, RXRG, EDN1, TNFSF10, ROR2, SERPINE1, CLTA, TGFB1I1, IGF2, GDF3, COL4A2, PLA2G12A, STARD13, MAP3K3, SFRP5, EFNB2, TCF7L1, SLC25A6, RPS6KA1, SMO, COL4A3, SPIC, FZD9, ARHGAP4, BMP6, PCDHA2, ANAPC7, LMNB2, PSMB5, IPO5, SLC9A1, CD44, PCDHB4, ELK1, BMF, EDIL3, SNX6, NCOA1, RAB5A, SRF, PRKCA, FBXW5, RBCK1, PSMB10, IFNA8, GABPA, DAB2, ANGPTL3, SELL, CCL3L3, HGF, PEBP4, GAB4, PPP1R3D, FOXN2, SMPD2, SPTAN1, CFL1, CYSLTR2, SDC4, CDHR1, SND1, ARF3, IQGAP2, TAB3, SMG1, ADCY10, ARHGAP26, MAL, PDGFRB, IL3, DLG4, ITLN2, MAP1B, SLC48A1, HSPB1, HCLS1, INHBE, FPR3, A2M, HIF1A, KIR2DL3, FPR1, CD96, YY1, PAK5, TXN, SMAD3, PDE6G, MAP2K1, PSMC6, SMARCC1, CCL25, PRC1, CXADR, HLA-DQB3, CXCL14, FGF11, PDE6H, CXCL16, GRK3, TIMP2, FOXN4, ERFE, RAB25, SMAD2, FASLG, ZEB2, STAT6, RGS1, TLR8, GNAI2, CYTH4, LIMS3, PCDHGA5, RPL11, CCR9, ENC1, PSMD10, PSMD12, SKP1, HLA-DPB1, IGFBP5, CASP1, ERAP1, RALGDS, GNG13, MAP3K15, GNG5, CHRDL1, SKIL, ENG, MRPL38, GSK3A, CYC1, PDGFRA, JMJD7-PLA2G4B, FGG, HLA-DMA, ZPR1, PTGIR, TRA, HRAS, STAT2, UBB, PPP2R2B, BRCA1, SHC4, DKK2, KSR1, FGF9, COL3A1, ARF1, HOXA9, SORBS1, THBS1, FGF20, IRF3, KLRG1, RAP2A, NTN4, POLR1A, COL4A4, NRG3, FGF6, RPS6KL1, NOX1, ARF4, MST1, ARHGEF4, BMP4, IL7, PITPNA, FOXG1, FRAT2, RGS17, NPY, MESD, MSTN, KIR2DS1, MAP3K6, HLA-DRA, SNIP1, CCL4, DPF2, INPP5K, PLCG1, GRAP2, RET, HLA-DRB1, CNTFR, ELF1, SOCS6, PTPRF, EPGN, DNAJC25-GNG10, PRKAB2, CPT1C, LTBP1, FKBP5, AXL, C8G, PILRB, USP11, GADD45G, PCDHGB7, CDH10, MAP2K2, PRKAR1A, IL6R, SRGAP3, PCDH17, CDKN1B, JAK2, PCDHB10, RASA3, HOXD4, IL17C, MMP26, XCL2, IFNG, BIRC5, GNAZ, HDAC1, EP300, ITGA7, ANTXR1, PRKAR1B, GNB4, RASA1, EDN3, PCDHA3, CSF1, COL2A1, CBLC, HLA-DOB, TNFAIP3, COL24A1, PPP3R2, BMP1, YWHAG, FGFR2, PIK3C2A, CAMKK1, LPXN, TLR3, PRKCQ, TERT, FOXE3, MYH4, LYN, RHOD, FGF7, KLF10, RUNX2, PCDHGA12, FOXD4L6, BCL3, CDH23, IGF2R, IGH, MMP9, CDH8, SOCS2, PCDHA12, PCDHB8, HNRNPDL, ITM2B, CTSG, BEX3, PCDH9, ITGAM, FGF8, PPP1CC, MAGI3, FCER2, FEV, FGF10, ZRANB3, SDCBP, XPO4, IFNA21, PAX2, PSMD1, HTT, SREBF2, SELE, PARD3, ANXA2, GRB14, SH2D4A, KHDRBS1, GNG10, ZFYVE9, PLA2G12B, MAP2K6, GTF3A, PIK3CG, CDH22, PKN1, IGFBP2, TGFBR3, MMP1, IL7R, FGF22, MAPKAPK2, COL8A1, TCF3, FOXC1, FGFR4, STAT5A, IRAK2, DVL3, GRAPL, FZD5, ADSS2, HLX, NCK2, ESR1, CSF2RB, ERF, ITGB4, CFP, PKM, TNFRSF12A, COPS5, TNS3, APC, ANKS1A, IL6ST, FBXO11, SFRP4, TSC2, NPPB, ITGA11, LAMB4, CLCF1, GNA14, PKLR, EEF2K, PHKA1, PTPN13, SH2D7, CP, PPP2R3A, DKK1, IGL, ZFYVE16, RUVBL2, COL6A2, PIK3CB, RHEB, COL27A1, TRAF1, C8A, DNAJC27, HTRA2, PPM1A, MEF2C, CSF3, PIN1, SHC1, IGSF22, TNFRSF10B, CXCL10, LAMC1, IFNB1, PSMB9, PRKD2, RHEBL1, LEF1, HSPG2, CACYBP, PEBP1, ARAF, PRKAG1, EN1, CCL3L1, DCAF7, WNT5A, PHKA2, INSRR, BIRC2, CASP8AP2, WNT7B, SH2D2A, MPO, TNFRSF17, PLEC, GRB7, KIR2DL2, PHLDB3, RBL1, ELP1, GRK1, UBE2V1, CACNA1C, ITGA2B, PSMD2, WWTR1, MYO3B, PLCL2, PPP2R2A, DLG1, SCIN, PCDHGA6, KIR2DL1, HNRNPR, GIT2, PCDHB14, CDC26, PCDHGB3, AP2B1, CCL4L1, CYBB, ROCK2, FBL, ABCC8, IL17RD, TLL1, PSMD6, CSE1L, SNW1, TBL1Y, TCF7L2, MAP3K7CL, FKBP1B, TRAF6, GDF9, SOCS4, CALM3, KRT7, HLA-DQB1, FGF1, ADAM17, ARF6, PIK3R5, ETS1, G6PC1, TNFSF18, EPN2, C1QC, FMN1, EPHA1, ITGBL1, WNT10B, CSNK1G3, RANBP10, ERBIN, GNG12, ACSL1, RPS13, FOS, TNFSF8, PTK2B, SELP, CSNK1G2, ACTN2, SRGAP2, EN2, IFNA4, CC2D1A, BTAF1, RNF25, MYH8, VAV1, PLA2G2C, GATA1, ARPC5L, CSF2, PRKAR2A, COL6A3, TGFBR1, FOXF2, HSPB2, FANCC, IGFN1, CCL28, CAMKK2, HDAC8, IFNAR2, SENP2, ACTR1A, PIK3R4, BTRC, UBE2D2, SMAD9, PDE3B, PLA2G4C, FOSB, PPP2R5D, DDX5, PKP4, SETD7, HLA-DQB2, RASA4, PLD1, STAMBPL1, MADCAM1, ING2, CD40LG, MOS, ITGA1, FOXD2, ADSS1, AREG, COL5A1, ACTG2, PCDH1, E4F1, HNRNPA1, PIAS4, RPL30, MYH1, GDF11, CCL27, IRF1, CEACAM1, CLTC, MAP3K12, PSMB3, CDC37, PSMD5, RHOG, PREX1, CDH16, TAX1BP3, ARHGAP9, MYH3, PTPN2, COL1A1, SREBF1, WNT6, FCGR3A, ILK, C3AR1, FPR2, DFFB, PPP1R3B, MET, GYS2, PLCZ1, ACSL4, FGF2, SPART, CXCR4, TLE6, PTPN11, COL11A1, VCP, DOCK5, HOXC6, ADIPOR1, EDNRA, VHL, MSN, ARRB1, CXCL8, SOCS5, TBL1X, CDKN2B, RPS6KA6, KREMEN1, NGFR, CDH20, SOSTDC1, CAMK2G, ANPEP, VASP, ARHGAP10, CASP7, LAMA5, DUSP4, CHUK, C1QB
